Source: Rummagene, which extracts columns of genes from supplementary tables. Genes are given as human symbols even where the study used another organism, and not in the table's order.

Genes (10): P4HA3, EGLN1, P4HA1, PLOD2, PLOD1, PLOD3, EGLN3, P4HB, P4HA2, EGLN2
Column: KISL_12_1802183.nxml--Gene
Caption: of small molecules.34 Members of this family include the lysyl, asparaginyl, and proline hydroxylases (**Table 1**)  Expression of αKG-dependent family of dioxygenase hydroxylases in pancreatic β-cells. Procollagen-Lysine, 2-Oxoglutarate 5-Dioxygenase (PLOD), Factor inhibiting HIF (FIH), prolyl-4-hydroxylase domain (PHD), prolyl 4‑hydroxylase (P4H). There are three α-P4Hs (P4HA) and one β-P4H (P4HB). Expression in β-cells was determined from two transcriptomic papers by Segerstolpe35 (http://sandberg.cmb.ki.se/pancreas/) and Mawla36 (http://huisinglab.com/diabetes_2019/index.html). Associations with type 2 diabetes were determined using the type 2 diabetes portal (http://www.type2diabetesgenetics.org/home/portalHome). Amino acid (AA). Not detected (ND)PLOD1PLOD2PLOD3FIH1ANPHD1PHD2PHD3PHD-TMP4HA1P4HA2P4HA3P4HB

Paper: PMC7527020
